Source: Rummagene, which extracts columns of genes from supplementary tables. Genes are given as human symbols even where the study used another organism, and not in the table's order.

Genes (23): TTC36 VIPR1 FCN2 CLEC1B C3orf38 IPO11 STAB2 ARPC5 CRHBP RRM2 CLEC4M OIT3 PLXDC1 CLEC4G SCOC GPM6A FCN3 CCNB1 RACGAP1 ASPM CDK1 ADAM10 PRC1
Column: 12859_2023_Article_5404.pdf-1-Symbol

Paper: PMC10337068
